Paper: PMC8444427
Gene lists read by software from the paper's tables and supplementary files (Rummagene). Names were converted to human gene symbols, whatever the organism studied; row order is not kept.

Column: 12974_2021_2266_MOESM1_ESM.docx-1-Primer
Caption: healthy controls. The clinical data of patients with NMOSD is shown in Supplementary Table **S1**  Additional file 1 : Table S1. Clinical characteristics of patients with NMOSD and healthy controls from whom serum samples were collected and purified IgG. Table S2. The primer sequences. Table S3. Demographics and baseline characteristics of patients with NMOSD and healthy controls
Genes (10): GAPDH, CCL2, IKZF2, IL10, CCL5, ITGAE, IL6, TNFRSF18, IKZF4, CCL1
